Paper: PMC11565937
Source: Rummagene, which extracts columns of genes from supplementary tables. Genes are given as human symbols even where the study used another organism, and not in the table's order.

Column: Table_2.DOCX-0-Gene
Genes (12): ANXA2, CSK, DNAJC16, ESR1, IL32, PDE1C, RTN4, SKI, SLC14A2, SLC22A25, SYN3, VPS26A
